Paper: PMC10953339
Gene lists read by software from the paper's tables and supplementary files (Rummagene). Names were converted to human gene symbols, whatever the organism studied; row order is not kept.

Column: GLIA-71-1522-s004.docx-1-Gene
Genes (9): AIF1, UBE3B, RBFOX3, UBC, CR1, SDHA, MYC, HPRT1, GFAP
